Paper: PMC7177317
Gene lists read by software from the paper's tables and supplementary files (Rummagene). Names were converted to human gene symbols, whatever the organism studied; row order is not kept.

Column: ijms-21-02548.nxml--DUBs
Caption: DNA damage response (DDR), tumor suppression, oncogenesis, and metastasis. Summarized information is shown in **Table 2**  Functional roles of DUBs in cancer propertiesBAP1DUB3OTUD6B-2OTUD7BUSP10USP14USP17USP21USP3USP7OTUB1OTUD1USP15USP2USP28USP29USP4USP42USP49USP5USP6NLUSP9XATXN3JOSD1CYLDOTUD5OTUD7AUBP12UBP2UCHL5USP1USP11UBP15USP48USP13USP46USP22PSMD14USP32USP37
Genes (35): ATXN3, BAP1, CYLD, JOSD1, OTUB1, OTUD1, OTUD5, OTUD7A, OTUD7B, PSMD14, UCHL5, USP1, USP10, USP11, USP13, USP14, USP15, USP17L2, USP2, USP21, USP22, USP28, USP29, USP3, USP32, USP37, USP4, USP42, USP46, USP48, USP49, USP5, USP6NL, USP7, USP9X
